Paper: PMC9402544
Source: Rummagene, which extracts columns of genes from supplementary tables. Genes are given as human symbols even where the study used another organism, and not in the table's order.

Column: 41420_2022_Article_1162.nxml--E3_ligases
Caption: TRAF6 downregulation alleviates insulin-induced ubiquitination and membrane targeting of APPL1, impairing insulin-induced PI3K/AKT activation [9**2**]  The functions and regulation of TRAF, TRIM, and MARCH families in PI3K/AKT-mediated glucose metabolismTRAF6TRAF4TRIM31TRIM32TRIM63TRIM26MARCH5
Genes (7): MARCHF5 TRAF4 TRAF6 TRIM26 TRIM31 TRIM32 TRIM63
